Paper: PMC12260435
Source: Rummagene, which extracts columns of genes from supplementary tables. Genes are given as human symbols even where the study used another organism, and not in the table's order.

Column: pnas.2426862122.sapp.pdf-1-Gene_Name
Genes (6): CCN1, CCN2, GAPDH, RPLP0, WWTR1, YAP1
